Paper: PMC9407133
Source: Rummagene, which extracts columns of genes from supplementary tables. Genes are given as human symbols even where the study used another organism, and not in the table's order.

Column: gels-08-00511.nxml--Formulation; gels-08-00511.nxml--Formulation_Code
Caption: study are summarised in Table 1. The composition of ethosome formulations is given in **Table 8**  Formulation of P. granatum ethosomeF1F2F3F4F5F6F7F8F9
Genes (7): ATP5PF, F2, F3, F5, F7, F8, F9
